Paper: PMC6137424
Gene lists read by software from the paper's tables and supplementary files (Rummagene). Names were converted to human gene symbols, whatever the organism studied; row order is not kept.

Column: fmolb-05-00080.nxml--Gene_name_protein_product
Genes (18): IRF3 CASP2 TERT RAC1 CD44 MDM2 MST1R FGFR2 MCL1 VEGFA FAS KLF6 STAT3 TP53 CDH11 AIMP2 GLS LDHC
